Paper: PMC4143580
Gene lists read by software from the paper's tables and supplementary files (Rummagene). Names were converted to human gene symbols, whatever the organism studied; row order is not kept.

Column: s12881-014-0098-1.nxml--Gene
Caption: From this active list (n = 1056), 19**2**  Validation of the selected 21 alternative splicing events in the whole cohort(n =19 vs 16)p*LGALS8USP4CASC4RHOT1PIDDLGALS9TBC1D25THAP1ABTB1WARSMETTL13L3MBTLBTCNLRP12ABI1RAB3IPPRMT2BCL2L12BCL2L15
Genes (19): LGALS9 BTC BCL2L15 TBC1D25 ABTB1 GOLM2 PRMT2 LGALS8 L3MBTL1 RHOT1 RAB3IP THAP1 NLRP12 WARS1 BCL2L12 PIDD1 ABI1 USP4 METTL13
